Source: Rummagene, which extracts columns of genes from supplementary tables. Genes are given as human symbols even where the study used another organism, and not in the table's order.

Genes (560): AACS, ABCA13, ABHD6, ABR, ACSL6, ADAMTS16, ADCY2, ADCYAP1R1, ADGRA3, ADGRD1, ADGRF1, ADRA1A, ADRA1B, ADRA1D, ADTRP, AGO4, AHNAK, AKAP11, AKAP6, AKIRIN2, AKR1E2, ANAPC4, ANKRD50, ANKRD60, ANKS1B, ANO3, ANXA5, APCDD1, APIP, APOE, APOH, APOL3, ARAP2, ARHGAP15, ARHGAP20, ARHGAP39, ARHGEF28, ARHGEF3, ARL4C, ARL6IP6, ARPP21, ARRDC4, ASCL1, ASTN2, ATF7IP2, ATOSA, ATP12A, ATXN7L1, AUTS2, AZIN1, BARX1, BBS10, BBS9, BCHE, BCKDHB, BCL11A, BEND4, BHLHE22, BHLHE40, BMP2, BMP7, BNC1, BPI, BRINP3, BSX, C16orf95, C17orf67, C1QL1, C1orf174, C4BPA, C6, CA5A, CACNA2D3, CASP4, CASQ2, CBLN1, CBLN4, CBX4, CCBE1, CCDC146, CCDC3, CDA, CDH10, CDH13, CDH18, CDH26, CDH3, CDH9, CDK5RAP1, CELF4, CEP112, CERS6, CFAP221, CFAP410, CFAP418, CFH, CLEC14A, CLMN, CLSTN2, CLTCL1, CLVS1, CMC1, CMPK2, CMTM3, CNTN4, CNTN5, CNTN6, COL19A1, COL23A1, COL25A1, COPS8, CPAP, CPEB2, CPEB3, CRB1, CRHBP, CRIM1, CSMD1, CST9L, CSTA, CTDSP2, CTNND2, CTR9, CXADR, CYP2F1, DACH1, DAO, DDAH1, DDX18, DGKB, DHRS4L2, DIP2C, DLD, DMRT1, DNAJB9, DOCK10, DOCK4, DPF3, DPP10, DPP6, DSTYK, DTNB, DUSP26, DYM, DYRK1A, EBF4, EEIG2, EFCAB11, EFCAB6, EFNA5, EGF, EHBP1, EHHADH, ENDOV, ENPEP, ENTPD4, EOMES, EPB41L3, EPC2, EPHA6, EPHA7, ERBB4, EVX1, EXD2, EXOC4, FAF1, FAM111A, FAM135B, FAM168A, FAM216B, FAT4, FBXO15, FBXO2, FBXO28, FBXO34, FCGR3A, FER1L6, FGD3, FGF3, FGF9, FHIT, FHL2, FLT1, FMN1, FOXD1, FOXL1, FREM2, FRYL, FSTL5, GAB1, GAB2, GABRG2, GABRG3, GALNT13, GALNTL6, GLRX2, GLRX3, GMDS, GNG11, GNG5, GOLIM4, GOT2, GPAM, GPC5, GPR12, GPR139, GPR141, GRAMD1B, GRAMD2B, GRIN3A, GRK3, GRK5, GRK6, GRM7, GRPEL1, GSE1, GSTM4, GUCA1A, GYS1, HAND2, HECA, HGSNAT, HINT1, HIPK2, HLA-A, HLA-DQA1, HLA-DQB1, HLA-DQB2, HMGA2, HNF1B, HOMER1, HRG, HRK, HS3ST2, HS3ST3B1, HS3ST4, HSD17B11, HSD17B13, HTT, ICA1, IFI27, IGF1R, IGFBP3, IGFBP7, INSR, IPMK, IRAK1BP1, IRX2, IYD, JAZF1, JMJD1C, KANK4, KCNA2, KCNA4, KCND2, KCNG3, KCNH5, KCNJ2, KCNMB2, KCNQ1, KCNQ5, KCNT1, KDR, KHDRBS3, KIAA0232, KIAA0319, KIF14, KIF26B, KIF2B, KLHL1, KLKB1, KNG1, KSR1, LBP, LCP1, LCP2, LGALS8, LGR5, LHFPL3, LHX8, LILRB4, LINGO2, LIPA, LMNTD1, LMO4, LMX1A, LOC102724971, LOXL2, LRATD1, LRBA, LRFN5, LRP1B, LRRC4C, MACC1, MAFB, MAGI1, MAGI3, MALRD1, MAP4K4, MAPKAP1, MAT2B, MBL2, MCHR2, MCTP2, MEIS1, METTL4, MEX3C, MGAM, MMP14, MN1, MPHOSPH10, MRGPRX4, MRPL39, MSH6, MSRA, MTSS1, MTX2, MUC22, MYC, MYCBP2, MYCL, MYO16, MYO9B, MYRIP, NAALADL2, NACC2, NAT2, NAV2, NCK2, NCR3, NDUFA3, NEBL, NECTIN1, NECTIN3, NELL1, NFIA, NFIB, NFU1, NLGN1, NLRP1, NLRP12, NPM2, NRBP1, NRXN1, NRXN3, NT5DC3, NUAK1, NUDT12, NUFIP1, NUMBL, NUP35, NUTM2D, OAF, OLFM4, OR1D5, OR4K5, OR6B1, OR7E24, OSBPL11, OSBPL1A, OTOL1, PABPC4L, PALLD, PAMR1, PCBP3, PCDH10, PCDH7, PCDH9, PDCD6IP, PDE1C, PDE7B, PDIA4, PEAK1, PEAR1, PGBD5, PGRMC2, PHACTR3, PHACTR4, PIEZO2, PIGN, PIGZ, PIK3C2B, PITRM1, PKHD1, PLCG2, PLLP, PLRG1, PLXDC2, PNRC1, POM121L12, POTEC, POU3F3, POU5F1, PPARGC1A, PPFIBP2, PPP1R3A, PPP6R2, PPP6R3, PRAG1, PRDM16, PRDM5, PRDM9, PRUNE2, PSAT1, PTPRD, RAB28, RAB38, RAB3C, RBCK1, RBFOX1, RBM19, RBM43, RBMS3, RBPJ, RCL1, RECK, RFX4, RGS17, RGS22, RHOBTB1, RIMBP2, RIPOR3, RNF224, ROBO1, ROBO2, RORB, RPL37A, RPS24, RYBP, RYR2, SAFB2, SALL4, SAMD3, SAMD5, SARM1, SBSPON, SCEL, SCP2D1, SEMA3C, SEMA5A, SERPINA1, SERPINA3, SERPINB8, SETBP1, SETD7, SFMBT2, SGCZ, SH2D4A, SH3RF1, SH3RF3, SHISA9, SIPA1L1, SLC10A2, SLC12A3, SLC1A3, SLC1A7, SLC25A31, SLC26A7, SLC35B3, SLC35F1, SLC39A10, SLC44A5, SLC9A9, SMAD1, SMOC2, SMPD1, SMYD3, SNX25, SOCS3, SORCS1, SOX11, SOX21, SOX5, SPAG16, SPATA17, SPATS1, SPOCK1, SPOCK3, SPRY2, SPSB1, SPTBN1, SRBD1, ST6GALNAC3, STAMBPL1, STARD13, STC1, STK3, STK38L, STMN2, SUDS3, SYK, SYNDIG1, SYT16, TAFA1, TAFA5, TBC1D1, TBC1D32, TBC1D4, THSD4, THSD7A, TLE1, TLN2, TMEM107, TMEM132C, TMEM132D, TMEM135, TMEM178B, TMEM18, TMEM212, TMEM215, TMEM266, TMEM97, TNFAIP2, TOM1L2, TPK1, TPRX1, TPST2, TRIM58, TRIM9, TRPC4, TRPM1, TRPM3, TRPS1, TSHR, TSN, TTC27, TTF2, TULP1, TYRP1, UQCRFS1, USB1, UST, VAT1L, VEGFC, VPS13A, VPS41, VSTM2A, VWA5B1, VWC2, WBP1L, WHR1, WNT3, WSCD1, WWC2, WWOX, YTHDF3, ZBTB20, ZBTB40, ZBTB46, ZC3H3, ZDHHC18, ZFPM2, ZHX2, ZIC1, ZNF28, ZNF385D, ZNF507, ZNF536, ZNF608, ZP2
Column: JGH3-9-e70257-s001.xlsx-Table_S3-Table_S3_The_single_nucleotide_polymorphism_selected_for_inflammatory_bowel_disease_to_perform_Mendelian_randomization_analysis_1; JGH3-9-e70257-s001.xlsx-Table_S4-Unnamed_15; JGH3-9-e70257-s001.xlsx-Table_S5-Unnamed_15

Genes (66): ABR, ADRA1B, ADRA1D, ANAPC4, ARHGEF28, ASTN2, ATOSA, ATXN7L1, BNC1, C4BPA, CBLN1, CDH10, CDH26, CERS6, CTDSP2, CXADR, DAO, DPF3, ENDOV, ENPEP, FAM111A, FAT4, FBXO15, FBXO2, FBXO34, FSTL5, GNG11, GNG5, GOT2, GUCA1A, HS3ST3B1, IFI27, LRRC4C, MAGI3, MRPL39, MYCBP2, NAALADL2, NLGN1, NLRP12, NUAK1, PDE1C, PIGZ, POM121L12, RCL1, RFX4, RGS17, SCP2D1, SEMA5A, SERPINA1, SH3RF3, SLC25A31, SLC35B3, SOCS3, SOX11, SOX5, SPOCK1, SYNDIG1, TAFA5, TBC1D32, TMEM132C, TMEM132D, TNFAIP2, TULP1, ZNF385D, ZNF608, ZP2
Column: JGH3-9-e70257-s001.xlsx-Table_S13-Unnamed_15

Genes (26): ADRA1B, ADRA1D, ANAPC4, ARHGEF28, ASTN2, CBLN1, DAO, DPF3, FBXO34, FSTL5, GUCA1A, MAGI3, MYCBP2, NLGN1, NLRP12, NUAK1, RFX4, RGS17, SCP2D1, SH3RF3, SLC25A31, SLC35B3, SPOCK1, TAFA5, TMEM132C, ZP2
Column: JGH3-9-e70257-s001.xlsx-Table_S14-Unnamed_15

Genes (39): ABR, ARHGEF3, ATXN7L1, BHLHE40, BNC1, CDH26, CERS6, CFAP418, CLVS1, FBXO15, FBXO2, FSTL5, GNG11, GNG5, GOT2, GRPEL1, HAND2, HMGA2, IFI27, KCNH5, KDR, LHFPL3, LRRC4C, MRPL39, NAALADL2, NLRP12, PEAR1, PLLP, RCL1, RECK, SEMA5A, SERPINA1, SNX25, SOCS3, SPTBN1, SYT16, TBC1D32, TULP1, UQCRFS1
Column: JGH3-9-e70257-s001.xlsx-Table_S15-Unnamed_15

Paper: PMC12361811
